Paper: PMC3018815
Gene lists read by software from the paper's tables and supplementary files (Rummagene). Names were converted to human gene symbols, whatever the organism studied; row order is not kept.

Column: btq645.nxml--Gene_name
Caption: of possible edges is similar. The intersections between the resulting networks are shown in **Tables 2**  Genes in common between the networks from heart datasetBANF1RPS4Y1OBFC2BAPOFCCNOLOC125595HIST1H2AEAK091188-2203
Genes (6): RPS4Y1, H2AC8, APOF, NABP2, BANF1, CCNO
